Paper: PMC11456245
Source: Rummagene, which extracts columns of genes from supplementary tables. Genes are given as human symbols even where the study used another organism, and not in the table's order.

Column: 40104_2024_1090_MOESM1_ESM.docx-1-Gene
Genes (15): AKT1 CD36 GSK3B LAT2 LIPA LIPE LIPG LPL PYGM SLC27A1 SLC27A4 SLC2A1 SLC2A3 SLC38A1 SLC38A2
